Gene lists read by software from the paper's tables and supplementary files (Rummagene). Names were converted to human gene symbols, whatever the organism studied; row order is not kept.

Genes (267): MSH2 LAMP2 IDI1 DHCR24 USP14 PRKAR2A BCL2L13 MAP7D1 DNAJB6 MT-CO2 MATR3 ARF1 TOMM40 GSDME ITGB1 ISY1 CAND1 MELTF COPB1 CANX CS NDUFV1 STX10 MLEC RAB6B MRPL11 GPKOW USP39 NARS1 TMED10 PPP1R12B GOLIM4 NDRG1 STAT3 AGK ABCF2 UBQLN1 LAMP1 RCN2 MTCH2 DHCR7 COX4I1 SMC1A ATP1B1 LETM1 UBASH3B RPN2 ATXN10 NDUFAB1 SAP18 UGGT1 PCMTD1 IER3IP1 DCTPP1 XPNPEP1 CYB5B UBE2C NCLN RDH11 SRP68 PSMD11 NAA50 DRAP1 CNOT4 SPATS2 UQCRB APMAP PDS5A SCAMP3 UBXN1 DDOST PRPF8 FIS1 CUL5 ATP6V1C1 RER1 CSE1L VDAC1 ACSL3 GCN1 POLDIP3 KHDRBS1 ZNF326 VDAC2 ATP6V1H TUBGCP3 MRPS7 SLC25A4 NTPCR PPM1A NEGR1 YWHAH CLINT1 ATP5F1B ATP5PO EIF4G2 TMEM41B PFKM REEP5 MAGED2 STT3A PSMC3 SF3A1 XPOT UBTD1 TNPO1 PDCD4 NDUFB1 CLNS1A FYN ATG3 TACC3 NELFE TCEA1 TMCO1 HNRNPC XPO1 CTNNA2 ACOT9 RFLNB PPT1 SRSF11 SH3GLB2 ZYG11B DNAAF5 ATP5PD PSG5 ATP1B3 FASTKD4 RHOG AHSA1 TTN PSMD3 PRPF6 IPO5 RPN1 RHOT2 MMS19 RBX1 ADGRE5 MCAM UGDH RPS26 MTREX SMARCC2 TPP1 ZDHHC2 COPG1 MSMO1 MYOF THOC6 SNCA COL5A1 NASP SEC22B ATP5F1D RFC5 NDUFA13 GOLPH3 NDUFA7 ATAD1 SMC3 EBP STK26 TSLIG3A NDUFA8 NDUFB11 USP9X SLC38A2 MGST3 CTPS1 SDHB SEC61G SAMM50 MT-ATP6 HUWE1 TRAP1 STIP1 CYB5R3 SLC1A5 SDF4 FAM162A MRPS2 TMED7-TICAM2 DAD1 RFC4 MBOAT7 PSMD13 CPT1A NDUFB3 COX17 TLN1 GSTM5 PTPN1 PTGS1 PLIN3 LMNB2 SEC11A SURF4 NCAPG DBN1 IFITM2 SRRT MAP7 FARSA F2 ATP2A2 HYOU1 ATP2B1 DIDO1 STAG2 PALS1 HSPA6 HACD3 HEXB NDUFAF2 VPS28 NCAPH NDUFS8 RPAP3 TUBB6 ATP1A1 NSF ELOB ATP5F1A HLA-A MYH14 RTN4 KDELR1 METAP2 KPNB1 STON2 RALY GNG5 HK2 RPS17 PSMC6 PALLD OAT BCAP31 NDUFA12 SNX1 UTS2 ABCD3 SMC2 FEN1 ATP5PF UBR4 MXRA7 GLRX3 ATP6V0A1 CLPTM1L ZFR ACAT1 IPO7 NNT TRIM21 CDK2 CERS2 SNRPD1 ATP5F1C C4B SRI HK1 IPO9 SLC25A13 RPL37A
Column: can-22-3105_supplementary_data_suppsd.docx-2-Gene
Caption: Supplementary Data  Click here for additional data file

Paper: PMC10267682
